Paper: PMC11377536
Gene lists read by software from the paper's tables and supplementary files (Rummagene). Names were converted to human gene symbols, whatever the organism studied; row order is not kept.

Column: 41598_2024_71476_MOESM1_ESM.pdf-1-Unnamed_0
Genes (9): SOCS1, VIP, TLR7, STAT4, VIPR1, OAS1, STAT1, TYK2, VIPR2
